Gene lists read by software from the paper's tables and supplementary files (Rummagene). Names were converted to human gene symbols, whatever the organism studied; row order is not kept.

Genes (208): ZFP91, PARP11, PRKDC, BCL10, MPPE1, OR4M2, DHX58, C5, CCL7, CSNK1D, SLC25A43, GSK3B, ARHGAP23, DBNL, POLR1E, DPP7, OSMR, NONO, IL23R, PLD6, GLI2, CLOCK, M6PR, TOR1A, FOXN4, PTPRC, MARK1, SLC26A4, OR2A4, MAK, BAG5, SMARCD3, OLIG3, STK16, NHLH2, INPPL1, VCAM1, ALDH1A2, FBXO7, DGKE, GABRA5, SYCP1, COPB1, B3GAT1, ZNF773, OR7D4, OR51Q1, TBX1, CDK5R1, SLC30A3, GPR87, LMO3, FAS, PRKCE, ABCC12, MTG1, PLEC, KCNN4, CCL3, BIRC3, ATP5F1B, SDCBP, ATAT1, SNTG1, H3C7, WDTC1, MELTF, MMP20, SIPA1L3, PLXNB1, ACAT1, CDKN1C, GATA6, BUB3, GP1BB, CHRDL1, UCN2, IL18, SYNE3, GAL, MEGF8, HAO1, ALKBH4, RAB11FIP5, NTRK2, FGF7, FBXW7, SNPH, RUVBL1, SEMA4D, VAMP2, DEGS2, MIOS, GSTO1, CITED2, TPO, VPS13C, MYO3B, RUNX2, SHQ1, SRGAP2, OR51G1, SCOC, AMIGO1, PPT1, HMGCR, H4C6, MAP1LC3B2, DPYD, PIK3CD, NT5E, LTF, TMEM147, TAGLN, PPARGC1B, TNFSF4, ECM1, AADAT, TRIB3, RGS2, PHKA1, TRIM32, OTOF, PKN1, BBC3, ATP7B, APAF1, CRIP1, CLCN7, THAP1, AACS, FGFR1OP2, TAF9B, ACVR2B, CHML, CDC50A, DHX36, LOXL3, SLC8B1, WNT2, LIF, EDN1, CDC7, TIGAR, TCN2, FEZF1, DHRS4, PGK2, SLC22A1, ZEB2, MCM4, MRPL43, PRLR, SMARCC1, RDX, RGS8, SNX9, SPDYA, CHMP2A, DCST1, TLR4, FFAR4, PET100, PRKCB, PRLH, SPATA2, PLK2, TMEM65, STING1, RPL35, C1RL, DHODH, ADRA2A, ASCL4, HOXC11, GRIK3, SLC1A2, SEMG1, INSL4, ZNF703, NPTX2, PML, MMAB, GDPD1, STEAP2, EVI5L, COL4A5, NOP56, EDF1, EFNB1, PARK7, POFUT2, PAK1, PAK2, HDAC4, UBE2O, GM2A, BBS9, IKBKB, BTAF1, TNFRSF1A, CDK5RAP3, IGFBP7, OLIG2, ARFIP2, CRHR2, GRTP1, SH3KBP1
Column: pone.0200003.s006.txt--Unnamed_720

Genes (208): SLC66A3, PML, ZPR1, KDR, LEP, NFE2L1, CPSF6, DACT1, BAG1, OR51S1, BPY2B, TELO2, RBM15, ONECUT2, PYGO2, CEACAM1, KLC1, FGD3, LIF, PSMB3, AXL, CCL11, ARRB1, OR6Y1, FOXF2, ZBTB38, PIGG, ARID4A, PRKCB, CTSA, PAX6, MUC5B, KATNA1, ALG13, GJA1, STC2, RAP1A, GSK3B, TK1, SOX11, MTPN, SPOCD1, ATP1A1, CYP11B2, CD244, SYVN1, STX19, ELANE, SRPK2, MSX2, EXT1, ERCC4, SNTB1, HIF3A, UBASH3B, PYGO1, POU4F2, PHB2, SYNRG, YBX1, SGIP1, RBP4, SPNS2, SLC12A1, CTCF, LDHA, NPY5R, F2R, ARL1, ADIRF, FTL, HSPA8, BTD, PPARG, COX15, CFI, PLPP3, CDO1, CDH1, PMPCA, NEK1, CGA, HK2, HERC5, RYR1, APP, MID1, OTUD5, CDK1, APOA2, SGK1, DBI, SPINT3, KCNF1, MYDGF, DEFA1B, FCGR2C, INSIG1, SHH, LEO1, TRIOBP, SLC30A6, HGF, SLC6A17, MAP6, UST, SPMIP6, BCL2, MAFK, OGT, EXOC8, AMPH, B9D1, CRYL1, TTC7B, DGKI, PSRC1, MARK1, BLOC1S6, HTT, DUOX2, CD3E, PIK3CG, SNX13, CXCL10, EIF5A, RNF148, CDC42EP4, IVL, UTS2, VPS11, HTR3B, PCGF2, NOL3, HCRTR1, SERPINF1, CDC42SE1, FGFR1, HCAR2, OR51B4, NDUFA2, RORA, GSPT2, ADORA1, SIX2, PLK2, FGF7, RAPGEF3, UGT1A1, STEAP2, UBR3, CD6, GPR35, SYDE1, OPHN1, CXCL12, SUMF2, EFNA1, GINS4, ANP32B, BAIAP2, RRP1B, KDM5A, FSHB, KISS1R, PPP1R9B, GFPT1, MYLK3, PSMG2, TFEC, BAK1, ARHGAP32, ITGA1, SPRED2, RPH3AL, RIDA, RPL24, F10, FAF1, CER1, DIAPH2, PGLYRP4, SIRPB1, AGER, NACA, ELAVL1, ARHGAP17, ZFP36L1, SFN, ATP6V0E1, MAPK3, DNAJA1, CREB3L3, ARL13B, ADK, GNG3, MAN2C1, HEXIM2, ACER1, KDM3A, RCC2, TLK1, PKD1, OGN, EFNA3, H1-4, RNF121, CPNE5
Column: pone.0200003.s006.txt--Unnamed_721

Genes (208): MTHFD1L, WASL, EPHA4, SGMS2, COPB2, KRT20, VWC2L, UPF1, GPR4, SLC8A2, NLGN4Y, INTS5, KCNK18, CCAR1, AOC3, AKT1, ICAM1, DDRGK1, NME8, SORL1, H4C12, DNAJB9, TUBB3, CITED1, GMEB1, PPP2R3C, IFT122, SECTM1, SULT1A2, ERC1, P4HA2, STMN1, NR1H3, RTP4, GPR161, ADAM20, LGALS3, TAMALIN, EHD2, SEC22B, SLC17A1, ERCC5, MAP3K3, HOPX, CD4, H2BC1, COL1A1, SPI1, LSM7, NCOA2, DCAF15, PICK1, NOM1, TLR3, CHRNA10, FGF13, ZNF385D, BBC3, DOCK11, EDA, SPINK8, AGBL4, ACTL6B, GUCY1A1, TFPI, H2BC11, PSMA4, TNKS, RNF20, TRAM1L1, KCNJ3, OR8K1, HCRTR1, OR51B2, BCL2, HSPA1A, VPS9D1, CYP1A2, SHC1, LLGL1, ZW10, RICTOR, ARRB1, BTD, PKD2, GPRC5A, CREM, ARF1, POLR3B, MCM3AP, SH3PXD2A, CD36, SATB1, OR10A3, NOTCH1, PTH2R, STX5, RB1, ARHGAP35, TRPC4, LGALS12, SIRT2, CRTC1, PRKRA, DEFB4B, SLC8A1, PAK5, HSBP1, PEX5L, LEF1, CCK, DLX2, PSMA8, HMG20B, ECE2, MAP3K20, REL, RNASE3, SPDL1, UBE2A, YY1, NEK9, PRAMEF19, GRHPR, ZNF19, DUT, ATP2A1, TARBP2, ORC5, FERMT1, DVL1, TAAR2, NUP214, HSD3B1, PJA2, CA2, AK9, IL2RA, TNFAIP3, TREML1, CENPH, PHKB, OTOP1, ATP5MF, SRC, FXYD2, CCL16, LHX2, DCC, MLC1, LPO, SLC60A2, PPP1R2, CCN2, TOB1, KAT2A, ASPM, NFATC4, SMPDL3B, TBX6, GLRA1, ARSD, NACC2, PRKCZ, GH2, UBC, INSIG1, NFS1, OR9G4, OPRK1, KNL1, CKMT1B, SRSF6, LRRC8A, KIF13B, TSPY8, HLA-DRA, EPHA1, RARA, SRPX2, ULBP1, CHAT, ODF2, RBCK1, PIGX, CRIPT, SEMA3C, IFIT5, SLC25A15, AREG, DLGAP5, CDH9, OOEP, PDGFA, S1PR2, ACER2, TRAPPC4, BKGD, KCNA10, DNAJA3, ADGRB2, RABGGTA, IGF1R, IKZF3, NFIB, E4F1, DLD, PNP
Column: pone.0200003.s006.txt--Unnamed_722

Genes (203): EBP, PIK3R3, HMOX1, KDM4B, HPRT1, IFIT1, CNOT1, PGLYRP2, ATP6V1D, SLC2A13, AKR1B1, SNX15, SNCA, MAPK14, GJA1, CIRSR, SYTL2, MCM2, MAP4, BRS3, PLEK, CYP24A1, TRIM14, LPCAT3, DNAJC15, A2M, OR52N4, ZFPM1, PENK, AP3B1, MITD1, PIP5K1A, TRIB1, EML2, CFL1, KIAA0586, CDC20, STEAP3, SPIRE2, RUNX1, HIPK4, CMA1, HPS4, MADD, IKBKB, ABCA1, PDSS1, RNF187, MKKS, ITGA4, STX16, P2RX2, NCAM1, FUT4, UQCC2, VEGFA, MFN2, MSH3, CLSTN2, JDP2, ERLIN2, PLA2G4A, IL11RA, HLA-DRB5, MAP2K1, SLC22A16, CTTNBP2, FTHL17, REEP6, COPB2, LRWD1, AANAT, STXBP2, SCMH1, AOC2, KRIT1, KMT5A, EPO, CYLD, RFWD3, CDKN1B, OR13C3, SREBF1, PCDHB11, CCT2, SLC35B2, FZD4, SSTR1, UBE3A, CACYBP, GRIA3, AGER, ECM1, CLCF1, MCUB, PFKFB2, CLIC4, C4A, CDC5L, WNT10B, PDC, RARA, EZH2, CCL17, TMEM39A, CDK16, KATNA1, CDX2, BPGM, CNGA4, ELOC, EIF5A2, CBFA2T2, KIF26B, RHOA, TBC1D22B, AZU1, CLK2, KLF1, RAF1, SLC9A1, CPNE1, TLR4, SLC25A13, PSMD8, OR52N1, DIRAS2, NPNT, WDR43, FLRT3, TIMM22, GFI1, MORC3, ACVR2B, VANGL2, TRPC3, PEX6, SLC46A2, SERPINE1, CRB2, ANAPC2, SUV39H2, SC5D, SYNGAP1, KIT, UBR5, INHBC, LIPC, TMUB1, STOML2, GFRAL, CACNB3, DHX9, SS18L1, ALOX12, PPP2R1B, PGK2, INPP5J, ASCL1, PHB2, RPS6KC1, SLC6A20, RBCK1, NIPBL, ANAPC5, THRAP3, PRKAR1A, EOMES, MVK, DBF4, RXRA, TERT, DAP3, PLCB1, HFE, AGTRAP, OMA1, NOD2, PLK1, PATJ, ATP6V1G2, NEDD4, IFIT3, GZF1, PHPT1, VPS45, TNFSF11, FLOT1, HGF, DACH2, TAF9B, ATP1A2, GBA2, SCGB2A1, ACSM2A, POLR2I, NLRX1, GAB1, STK11, EXT1, RDX, NANOS2, DAB2IP
Column: pone.0200003.s006.txt--Unnamed_723

Genes (208): CYLD, TSPO, SPRY2, TET1, HHEX, CDK16, AGER, TRIM27, UNC93B1, CNOT6, SPG7, ARPC4, SLC40A1, MTR, PILRB, SOX4, GNG5, CAV1, SELENOS, MLXIPL, ODF2, ST6GALNAC5, BCAS3, LAP3, SNX31, GAP43, ATP6V0B, ATP2A2, POLR2D, NOTCH1, PIK3R4, TTC9B, TNFAIP3, PPP4C, KDM2B, CKAP5, PCYT1A, IGF2, SPTLC1, HERPUD1, RIMS3, DUOX1, P2RY1, MAK, CEP55, FGF16, RORA, TPM1, OR5AL1, PSMD6, TNKS, ERCC2, MAGEA1, LRRK2, POU5F1, STAG2, DDB1, MAP3K12, IFNA14, MEF2C, CYSLTR1, CFLAR, ZNF268, TIMM21, EDNRA, PGR, NKX2-3, OR10H5, MEOX1, RPL36, CDHR2, CBX8, USP9Y, PTRH1, FZR1, SETD2, PTH, FGFR4, IMMP2L, MED1, CUL4B, CPA3, PSEN1, CHD4, PCSK1N, SSR1, MDH1, CORO1C, TRIM15, IFNLR1, NEK2, PDIA3, KRAS, GRIN3B, SLC10A3, ZNF660, PTTG1, SF1, CDY2B, NT5C, F7, YWHAH, ITGA9, GDPD5, MCIDAS, OR52E5, CUTC, IFNK, LRP1, SH3BP1, KNSTRN, POC5, CCDC102A, RAB3D, TRAT1, BAX, RARRES2, AGT, GABARAPL2, WEE2, LINGO1, SRPRA, NPR1, POLH, PEBP1, RC3H2, PPARD, KDM3A, NEBL, ABCA9, HMGB3, NDUFAF7, PLA2G5, NR6A1, PRPF38A, RPL28, HSD17B4, CCL19, MAFB, RIGI, GABRA1, BID, STAT3, OXT, EPHA1, EPHA4, RPS3, SCNN1D, FGF6, C6, PCDH15, IL18R1, PRKD2, QRFPR, FOXP3, SPTY2D1, MBD3, PAX8, MAPK3, OR4F5, OR1L1, ATOH8, GDF3, RXFP4, SPDYA, KLF4, TNF, CCR7, CYP20A1, CALHM4, LPIN1, KCNH8, BARD1, PRKG2, VAMP3, SERINC2, EPHB2, TOR1B, SAXO6, PCYT1B, EPHA7, RGS11, SRD5A1, EGR2, DEFB103B, CRYGB, PRND, CS, UTP4, SELP, TMEM231, ADCYAP1, UBA3, NLGN3, NEFL, NDRG2, KCND2, DGKE, USP30, YES1, OSTN, CD58, CHMP3, GRIP1, NDUFB9, MAP3K14, XRRA1, SYT10
Column: pone.0200003.s006.txt--Unnamed_724

Genes (199): NDUFB10, ICAM1, SLC3A2, EDA2R, ARHGAP19, OR2A4, ZFHX3, VANGL2, APOL1, FLT3, PDCD6, GDI1, SRGAP2C, MRPL30, PLA2G1B, PTPN5, SCARF1, PHF6, FAF2, ST8SIA2, METTL16, CASP2, PLSCR4, TBX2, SNW1, SLC22A16, DNAAF2, PPP1R14B, ABAT, PTGER3, GSPT2, TGFBR1, MYO9A, RPL7, APOD, HAP1, PIP4P1, MAPK15, GXYLT1, GPR174, RGN, JUNB, SLC39A10, HSPB1, OGT, HNRNPU, ROCK2, SMC1A, ETS1, CCNT1, KCNJ2, ATCAY, HRG, ALDH4A1, ACVR2B, PLEKHH2, MMP26, RALA, LIPF, EFNA1, SRSF5, GDF7, TPH1, MAP2K6, SHCBP1L, MPDZ, RNF10, BLK, SUMO1, CPS1, KPNA5, CARM1, MCM9, GLE1, WBP2, PCGF2, SLC39A2, PTPN23, RAB4B, H2BC1, PAK2, ATN1, NKX3-1, CTSD, IQCB1, CCL20, NSF, RYBP, NCMAP, CAMK2D, GPC3, AK1, SNTA1, CDK5, PRKACB, RAD51B, MIP, EMD, ARL8A, FGFRL1, ALOX12, SPTLC3, TNS3, WDR19, RET, CLN8, BSPH1, CARF, SIK1, MEF2C, CXCR5, UBC, PRRX1, NOL3, NLRP10, ELAPOR1, FOXF1, RABEPK, UPF1, CCND1, TAF1D, CXCL8, ACO1, ARHGEF6, SPOCK3, DYDC2, KEAP1, MACO1, PTH, SERPINB9, DAB2, ZNF536, VTI1A, SLC34A1, CHRND, RBM23, MRPL49, PTPRC, TLK2, SUGT1, PYCARD, ASCL1, JAML, GNA14, MEFV, FGF10, IL15, PRDM5, GABRR3, ZNF304, CLIC4, PTCH2, PSMD2, SLC1A3, CD34, MARCKS, SLC9A8, IL4R, FFAR4, CACNB2, HAS2, INS, ACHE, CYBA, SLC9A7, NDUFA7, PRMT7, NSDHL, IFT122, TNF, CX3CL1, FGF9, RTN4, IL12RB2, KLB, TCIRG1, DYRK3, IFNW1, HIC1, PDZRN4, RNF40, MSR1, ITGA2, PPP1R9A, PCDHGA5, SFN, ZNF268, KRT12, DNM1L, TMPRSS6, PML, APOA1, RNF41, ACSM1, DNAJA3, NAMPT, FGF7, EXOC7, HES1
Column: pone.0200003.s006.txt--Unnamed_725

Genes (203): CREB3L4, CNTNAP2, VEGFC, NR1H4, MAP1LC3B, NUMB, TEX101, CD14, SLC11A1, HSD17B11, FGFR1, STOML2, OTUD7B, RHOG, SRPX2, GLUL, CASQ1, TXN, CD46, CHRNB2, TNFRSF1A, CSNK2B, CDKN2D, PGAM2, ABLIM1, PPP1CA, NDUFB7, NGB, NEMP1, TIMP3, COX8A, RANBP1, NPAS2, CFL1, KLF15, DEDD, NEK3, RPS5, TAF7, SFTPD, WEE1, MSTO1, TIAM1, LTB4R2, DHFR, TGFB1, BNIP3, ADPRHL1, ITGAV, P2RY13, FXYD3, RPL19, KLHL17, SLC12A3, IFNG, HHEX, LRP1, FZR1, NPFF, OR2A4, GDF6, KIF1B, PTPN11, BBS12, SMPD2, NRN1L, VASP, MBL2, SLC22A13, SIGIRR, VLDLR, LRRN1, RBM14, FBXO4, PLOD2, PLSCR4, NR2E3, RAB13, ATP6V1E2, TNNI3K, IFT38, SART1, EFHC1, PRICKLE1, SHROOM1, ATOH1, ENTPD2, BMP2, MGAT5B, PPP1R11, BPI, EGF, STK31, PLA2G4A, USO1, PDE2A, TMEM109, SLC12A5, SLC25A33, ERCC3, DHRS1, BAIAP3, FOXO3, HAP1, OR4K1, RPS14, BCLAF1, ANAPC5, CCNC, SYT4, CTSC, IRF3, NHLH2, SCO2, UBE2L3, PLXNA2, CPT2, RAX, HPGDS, GATA1, PFKFB1, CHD8, JAG1, STX17, TBX18, GNG13, RTN4R, ASAH2, COL6A3, MAP3K14, CCNB2, C1QBP, SPAG17, CDH4, RUNDC3A, GPS1, KIT, KLRG1, CCL21, RYR2, ELANE, RAB33B, P2RX3, VAPB, ATP7B, ACTB, DRD4, GTF2F2, EXOC7, PTGS2, DIAPH2, STYK1, GBA1, QKI, TAS2R16, TCF3, CDH3, CTNNB1, RNF112, STK16, HHIPL1, ITGB1, MSN, PXK, PSMA5, WAS, VDR, USP39, SYDE1, EPHB3, CAV3, NOTCH3, ABCA12, STIM2, RAB3GAP1, MTARC2, SLC16A1, DEFB125, ZMYND8, HYAL1, ERBB4, PRORP, ADAM2, OR4L1, VHLL, MAP2K1, ADRB2, GJC1, RSPH4A, CD3E, SEMG2, PTPRQ, GPR37L1, OR4C3, ZC3H12A, FANCD2, B3GALT6, WIPF2, MAPK7, RANBP6, DSCC1, ITPR1, SYNJ2
Column: pone.0200003.s006.txt--Unnamed_726

Genes (201): GPRC5B, ATP10A, SPAG1, KITLG, DPH1, NSD2, TLR7, MGST1, SLC25A24, TULP2, JAK2, ELL, CRHR1, UBA2, ADSS1, AKR1C1, DDX39B, GTF2H2, BMPR1A, IFNA8, GFAP, MYO7A, ATF4, STRADA, CYP21A2, PFN4, RFLNB, IGF2BP3, MTA1, PLRG1, PFN3, FFAR2, CALCA, LTF, CCL8, BUD23, GABARAPL1, UBE2B, RAB13, CDC42BPA, SHANK1, SEMA5A, ITGA8, CHMP4B, TPX2, TP53BP2, STXBP4, PRKAR2B, LY75, TMEM184A, PRKACB, PTPN6, IL17RC, CACNA1A, ITGB1BP1, IRAK2, ACVR2A, ATP6V1A, C1QBP, GALR2, FGFR2, TRAK2, FLT4, NRG1, SLC24A3, SMARCA1, MCU, TRAF6, AK7, TGFB2, SPTBN1, WT1, HSD17B4, BCL9L, ZNF177, NEK6, ADD1, HDAC6, PPP1R9B, SERPINB9, DMC1, NPFF, FPGS, VPS37D, TGFB1, P2RX6, GNPTG, GPR173, PMS2, RASD2, CYLC2, ELFN1, LCP2, TINF2, HES1, ANKS4B, PROC, SKIL, ANGPT4, CCNF, SYK, ENDOG, HS3ST4, MAPK3, NAP1L2, GLB1, ABCA2, OR6C70, CLTA, FSTL1, PIP4K2C, NDUFB4, ADA, TOMM22, TP53, SLC18A2, HAS2, FLI1, HLA-DPA1, TXNDC12, SPAG16, CARS2, AKR1B1, JUN, ARFGEF1, CAMK2D, GPR179, RINT1, DKKL1, LAMP1, STEAP1, RARRES1, GNL3L, XRCC6, NEURL3, ZNF280A, NDRG4, ABCD3, PAM16, TSPAN1, ADCYAP1, GNAI2, EP300, ANKRD54, ACTG2, FOXD1, ITPK1, LHCGR, LYN, CHEK1, CXCL17, TEK, UBE2D3, TMUB1, XCL1, POT1, OC90, ITGA6, ANKLE2, CCL22, BCL2L1, BHLHE23, RPS3A, RSF1, INTS13, ACAT1, CCT7, HOXA2, TSNAX, OR6M1, PSMB8, MRPS21, POU3F4, SMTNL1, DLD, SLC8A2, CBX2, H4C5, LEPR, WNK4, EPN1, GLI1, PRKCG, CUL7, NOS2, PKD1, CRH, COG3, MAP2K2, RAB34, FGF14, CFL1, LY96, SERINC1, PSMD13, CXCL1, SERPINF2, ELP2, SMAD4, ADK, NRG4
Column: pone.0200003.s006.txt--Unnamed_727

Genes (203): TAOK3, TNF, GNAI3, TOR1A, APOBEC1, DCHS1, OR4D1, UBE2K, YEATS2, DNAJC6, ICE1, SLC39A1, TWF1, PRAMEF19, AFP, TYK2, DROSHA, MAPKAPK3, REG3G, TMEM178A, DECR1, ACTN4, CALCB, AIFM1, LCP2, MYB, LPAR3, EXOC4, ALKBH8, OPHN1, SPG11, BNIPL, LIMK1, SUPT3H, SRPK1, KLF17, MAP3K20, BACE1, DCK, YKT6, FZR1, NDST2, ZP3, PFKFB2, IL17F, ATP6V1C2, TK1, KCNG4, RNF40, BLZF1, PSMC6, RAB11A, TGFA, MAPK8IP3, KCNMB4, GRIK5, FNTA, MRPS16, ZFC3H1, MCL1, LRGUK, HDAC2, CXADR, SESN1, DVL3, CCL25, AXL, RAB3C, SIK3, PXDN, CTR9, EBI3, TRERF1, PLCE1, C1QL4, ARX, TFB2M, CACNA1E, DLX2, SLC17A5, GPI, RPS4X, DENND6B, IL15RA, SNAI1, DLG4, PDCD6IP, ONECUT2, COL4A3, IL13, PLXNA2, WASF2, AMOTL1, ANGPTL3, AP5M1, ESR1, EXOSC10, GADD45B, DNAAF11, TAPT1, WNK1, S1PR2, RPP38, FABP12, IL12B, TACC1, ITGB7, ABCC9, VAT1, RAB5C, PDE6B, P2RX2, TFAP2B, ADH5, PKD2L1, FGF20, FEZF1, CYP11B2, TFDP2, PRMT3, PAK3, SOCS1, CBLL2, MAS1, YWHAB, CHST1, FGFR4, RANBP1, GMFB, COG2, EDNRA, ANKRD28, THG1L, NTSR2, ZNF830, TBC1D4, COPA, RXFP3, DPYS, RAC2, CD320, NSD2, EDN3, GNG3, NTRK3, CAPRIN2, JAKMIP3, CKAP2, SUMO1, WWTR1, PPP2R5C, CA2, LIAS, XPO5, GRIA2, TUBGCP2, OTX1, TXK, FGF8, TRIP4, SULT2B1, DHRS2, MAP3K14, CDC26, PLXNA1, RPL32, GABPA, NEUROG1, CCN2, KCNG1, SLC34A1, ADCY6, GRB2, LETM2, KATNB1, CAMTA2, HMGB1, OR6P1, CPNE9, CHRM4, EIF2AK4, IL17RC, RANGAP1, CCL26, NKX6-1, DR1, MARCKS, KCNJ10, GPBAR1, TBC1D13, FOXO4, IFT74, PLA2R1, EPB41, VEGFC, DNAI2, PTPN6, FLOT2, HNRNPK, NR3C1, NANOS2, CD80, SLC33A1
Column: pone.0200003.s006.txt--Unnamed_728

Genes (200): NDUFA5, SUZ12, NARS2, FOXP3, EIF4A1, RC3H1, RCC2, RNF135, CORO1C, IVNS1ABP, TRAF4, VPS37A, C1QA, CDC25B, CRPPA, DLG4, AHR, DDR2, SLC35B3, LOXL4, JAK2, POLE, SPATA31D1, ABCA7, GCGR, NPAS1, PARP16, KLF10, ARRB2, SRGAP2, PPARG, IFNB1, ITGB1, UBR5, PTK2B, ZBED6, JUNB, CNGB1, PTBP2, CLIC1, HHLA2, PKM, CCPG1, FGF8, ADM2, SASH3, CNTF, MBNL1, FKBP1A, SPTA1, GLRA3, PPM1F, KAT6A, PTPRJ, SOX14, CXCL6, ROR1, RAB13, NOS1, NEDD8, DLL4, UGT1A3, GRIN2D, GINS1, GPR143, ATP1B1, ARHGEF16, SERPIND1, PRKRIP1, KCNK2, ODAD1, PSME1, CMPK2, ST8SIA1, STAB2, ROR2, PSMD9, PRSS1, PKD2, HOGA1, ACVR1B, SMARCD2, RPL21, DUSP1, RUVBL2, CSF1R, KLHL32, PIP4K2B, BCAP29, CPN1, KLHL7, MAPK14, E2F6, PSMD2, FOXA3, GABRB1, DIAPH1, ABAT, PPIB, MAT1A, CDH1, OVOL2, NDNF, ITGA3, LINGO1, KHDRBS3, UCHL1, CSNK1A1, IL10, TAL1, MAP3K20, CYP27B1, IPO5, VDAC1, HES1, P2RX1, STAR, CYBA, BRK1, RPS3, FAF1, PTPRM, INSR, RIC1, NCMAP, ADAMTS20, TMEM176A, WHAMM, EVA1A, SKAP2, NT5M, CHST13, GSTM4, SLC27A4, IL31RA, RAB21, MVK, RAB31, INPP5K, PTK2, SLC51B, DNM1, ANXA1, NPPC, WNT5B, OR52K2, PGR, ANXA4, GNG7, PTGIR, PSMF1, OSR1, KIF3A, AQP2, MMP14, TNS3, FGA, CALCOCO2, SPDL1, SYCP3, STS, HAUS7, CNTN2, DNAJC27, HELQ, EBF3, NRXN2, CKAP4, DNAJA3, ATP2B3, AKAP13, C9, USP17L2, IGHMBP2, MED1, IGF1, MPC2, FOXK1, EEF2K, PAPLN, CYB5R3, MUC20, RAB1A, STAB1, SLC25A6, TGFBR3, S100A8, UBXN1, SLC30A1, SLC4A8, ABCG1, RPL36A, KCNS2, TCN1, IL21, TBC1D26, DNAJB2, WDR44, NR4A1, IFNA21
Column: pone.0200003.s006.txt--Unnamed_729

Genes (202): WNT8A, JAG2, ARIH1, CREB3, FUT8, WASHC3, SEC24C, RC3H1, DDX49, LFNG, PTPN1, FGG, TMEM120B, ADNP, EP300, LIG4, SHC1, PROP1, SDCBP, CPNE3, VTN, MMP13, AP3D1, SDR16C5, H4C11, ITPKA, RGS19, DEFA3, CDK1, TSPO, RAD54B, EFNA5, CYP4X1, HPSE2, NCKAP1, TAOK3, SFTPD, RNF139, XRCC6, BARD1, PRKCB, TFAP2C, EZH2, OR5AC2, MIS12, LYN, EPHA4, CSTF1, KCNG3, PRKAR1A, RAD17, ENPP3, OR14J1, CD63, SMARCB1, ASF1A, ETS1, UBE2W, H4C2, GAS6, LSM4, PGM2L1, PSPH, EXTL3, PI4KA, ZNF207, ZBTB1, WAPL, APOC3, P2RY14, FHL2, GNB1, WNT2B, CXCL11, EOMES, HMX1, NPRL2, TNF, ARHGEF2, PAK1, FGB, JAM3, STARD13, CSE1L, CPLX3, VAX2, KRTAP4-8, MICA, ZC3H12A, SIX2, CCL25, UVRAG, LAMTOR2, PRKAR2A, PDHB, NOS1, RPL7A, ZNF268, DCN, ELAC1, KDM3A, CHD5, RPL10A, FGFR2, PIP5K1B, FGF5, BMP1, CARD9, MCOLN3, DAPL1, KDM2A, C7, RPS20, KRT1, KPNB1, SUZ12, LPIN1, CGREF1, SYTL2, TPST1, NR5A1, UGCG, HNMT, ANKIB1, SST, VIL1, AP3B1, TBC1D22A, LIPF, HYAL1, ALDH5A1, RPS6KA2, PRKCD, TBXA2R, CAV2, CYP51A1, PEBP1, MYCBP, TIPRL, CENPH, MAPK3, SPI1, DLX2, DEFB121, TRPM1, NME6, TGFBR3, STX3, UBA52, KLF4, ASGR2, SLC1A5, MYL3, HMGA1, CPB2, RIC8A, RPS25, CLOCK, GRIK3, CELSR3, ATP1A2, DPY19L4, PDGFB, NUP37, CUL9, TRIB3, STIM2, CD86, RNF5, SPTBN2, H3C2, EDN1, BACH1, ADRA1A, SNRNP48, CDKN3, ANKRD1, MID2, ELP3, COX8A, APOA2, CYP11A1, TGIF1, PTPRK, CD81, CRIM1, DAZL, ID1, TUBGCP5, CDK16, VAV2, PTPRZ1, POLR1G, FUT6, SSBP3, RPAIN, SEH1L, PPARD, RBMX, VAV3, MAPK8IP2, CAMK2G
Column: pone.0200003.s006.txt--Unnamed_730

Genes (198): CST3, ADAM23, TRRAP, RUFY1, CBX3, GLMN, MYO7A, GIP, OR9K2, LLGL1, PDLIM5, FOS, FYN, ATG7, RNF111, ABCB11, XRCC3, BFAR, SEC24D, ATG14, RAB3C, XIAP, MBL2, CLPB, HIPK2, SERPINB2, GRIN1, DHTKD1, PRKD1, SLC35B3, OR10Q1, SH3TC2, CADPS, XXYLT1, HAL, PDE2A, ADAMTS5, ANO7, MUC3B, TBCA, SLC25A31, NR4A3, AGO4, CBLN1, DAD1, LPCAT2, CARTPT, PWP1, GLUL, GLRX3, AASS, KATNB1, RORA, AZU1, TXNRD1, TNFRSF11A, CIB1, WAS, CEACAM1, PIGW, RSAD2, CXCL5, GHR, LAMTOR5, RSPH1, KAT2A, PLXNA3, AGT, BAMBI, OR6A2, STYK1, CELF4, ENAH, ARF6, CCKAR, TOM1L1, VRK1, IL12B, ALDH3A2, RBM4B, STK16, TAOK3, TAAR1, OR4F17, NTPCR, GSK3A, GABRG1, IL6, ADA, HMGB2, PRMT1, CDK9, MEF2C, LRRTM1, AQP1, TNFRSF10B, KNSTRN, HCN2, MCM3AP, ANKRD33, ARHGAP31, H3-3A, POLR3D, ABCD1, CDC23, SERPINF1, TVP23A, KCNIP3, NPAS1, ZCCHC7, RREB1, HOXA2, TRIM32, TESC, TMEM175, KCNJ8, FLVCR1, EGFR, BHLHA15, CDKN1A, CACNA1A, HRAS, TDRD12, ASPM, CCND1, ITPR1, ZMYND8, CYB5R4, RAB13, GSK3B, DNAJC8, PLCD4, PSME2, NFKB1, MSN, RHOBTB3, KIF20B, YWHAG, CITED1, ULK1, SH3RF2, KCNA5, MYH2, HDAC7, BATF, RAB11A, OR4D11, SMARCB1, KIF3A, KCNB1, FER, BUB1B, EGF, ARL9, NEK3, SPINT1, COX8A, KCNC4, NAPA, SIAH2, CRADD, CYP17A1, PLA2G2A, NR1I3, AKAP8L, CECR2, OPRM1, OR2A14, RNF5, ARHGEF2, SARS2, ASAP2, C2CD5, ZFAND6, GRIK5, CATSPERZ, NOTCH4, QTRT1, BMP7, SLC39A6, PREX1, NT5E, GABPA, RPL17, HEPH, F3, PSMC3, STC1, DDX24, ITGB2, SUPT16H, CNIH3, CXCL10, ATP5F1B, CTF1, DAB2IP, PLXNA4, PRAMEF4
Column: pone.0200003.s006.txt--Unnamed_731

Genes (201): FGF1, VAPA, RHOU, ATP5F1B, PDGFD, SLC35B3, CCAR2, CAPN5, JUN, MFF, CAPN3, B4GALT7, BNIP3, TNFSF14, CD2AP, ADCY9, UQCRHL, PARP1, RPS6KA2, UCHL1, CAPRIN2, SCUBE1, LATS1, GNAO1, CHD7, TYROBP, CYBA, RPL26L1, NME1, POP4, DCX, OR2H2, EMID1, HCFC1, HTR3B, MEX3B, GIPC1, GAPDH, DLG4, ZNF879, RHOQ, CCDC77, COL28A1, OAS1, GRB2, SORCS2, CIP2A, NUDT16, BPNT2, GLP1R, TUBA1C, OR51E2, MAGED1, IHH, IFNB1, REN, PRKAG1, LPCAT1, ACVR2A, ATP5MGL, SEZ6, OR5H6, ZNF207, MMP2, GABRA4, TRADD, IL38, PDE2A, PSMD10, FCER1G, PAX3, MRE11, PTPRQ, TBXT, TRAT1, ODF2, SFSWAP, CCT2, WASHC4, POLE, HLA-DRB5, DPEP1, PDE1C, SERPINA11, PKN1, PDGFB, CSE1L, ASIP, PFKL, DHODH, GRIN1, SIX2, BTLA, SOX3, RASSF2, TNFRSF10B, CCN2, GCHFR, OPN1MW2, GRIN2C, RUNX2, SPOCD1, ITGAV, CACNA2D4, LTA4H, AGER, MAP2K1, SLC18A3, ASIC2, CCP110, IFNA13, DNAJB5, ARV1, RABL3, ESR1, PSMB10, SORL1, POU2F2, LAMTOR5, HGF, STK38, KIF5B, SUFU, DHCR24, PTP4A1, TPTE2, MITF, RGS2, COL8A1, CDK1, MAPT, ATP5F1A, ABCC4, AEN, PDLIM5, TRIM25, OSBPL11, CDC14C, ACTN2, POLH, F11R, FFAR2, PSKH1, RUNX3, CPA3, RET, PIK3R1, WNT3, HHEX, KLF2, ATP2B2, RAP1A, FIG4, PIBF1, S100A9, UBE2J1, GRIA3, LHX5, PRXL2A, ISLR2, HPRT1, PSMD3, TBC1D25, IAPP, MID2, OPRD1, PSMB11, DNMT3A, NUBPL, ALX4, RFK, CNIH2, SLC25A12, NDUFAF3, MSRB2, AP2A2, RAB3GAP1, VCAM1, ADIPOQ, FLRT2, FAP, XCL1, RNF138, ZNF519, PDSS2, CD24, JKAMP, GIN1, PRKAA2, RDH10, OPA1, STXBP1, ABAT, JADE1, GNAI2, PSMD11, TRPM4, ATF1, GPR68, FABP1, MYOC
Column: pone.0200003.s006.txt--Unnamed_732

Genes (200): PRPF19, GTPBP1, CEP57L1, ATF5, RNF139, LRP1, NOL9, OR5J2, ANXA9, DTYMK, USP9Y, ADAMTS9, FASTKD4, CCAR2, PPP5C, ASAP2, IL18BP, AVP, CPLANE2, RPP30, RGMA, FBXW8, SEMA4C, CCK, KPNB1, HAO1, OR5AN1, TBL2, CD3E, SPANXB1, RAPGEF2, ITIH3, ARHGAP35, SOX5, CSPG4, KMT2A, KCNJ1, PLN, TCHP, COPS4, TMEM17, IGF2, RPS19, CAPZA2, CD44, APOC2, OR2L3, CDKN1C, FASTKD1, NUP133, FAS, PDE4D, APOC3, MED12, AREG, FCER1A, H3C6, STX18, FOXI2, AKR1B1, PSRC1, ROR2, TRAPPC6B, VAMP5, MERTK, AGO1, ARF1, PTPRN, MYH9, PRKACA, TRIM27, EBP, NDUFA7, TSPAN33, NPAS1, SYNC, MAF, NSMCE2, TUBGCP2, ATP5MC1, DHCR7, OR10A6, HOXA11, HAS2, DUSP26, ACVR2A, CUL3, CREB3L4, PLPP5, HRAS, UGT2A1, NRTN, FGFR3, TAS1R1, ADCY9, PARPBP, AKAP9, AKTIP, IHH, BOD1, CDSN, SLC6A4, TG, ALDH5A1, SPINT2, NAGA, SNRPD1, GEM, APOE, CD70, MPO, POR, NR1D2, ARCN1, PEX11A, MAPK9, ACVR2B, LIPC, TNRC6B, XCL2, JTB, OVOL2, BAX, PRAMEF17, ADORA2B, POU2F1, RAB6C, ZAN, AHI1, NRXN1, RIPK1, HSPA8, IFNA16, C4A, ARHGAP28, RHOC, ACAA2, MLH1, VAMP1, PRKCZ, NCOA1, SNRNP25, CECR2, PPP1R15A, ITGA3, ATP13A2, RAB10, GPD1, ALG10, MICAL3, SLC24A1, JAK1, CAV1, TRIM6, ACKR3, TAS2R4, OTUD7B, FLRT2, ABL1, SLC15A3, NCAM2, PDGFRB, FGFR2, HEY2, NLRP2B, SOX14, OR4K15, S1PR3, KCNH1, KRAS, KIF4A, MTOR, PIP4K2B, AKR1C3, CX3CL1, ATG4C, FOXA1, TSC1, KRT9, ADH5, APBB1, PDGFB, RASGRF1, KRT20, FXYD2, RRN3, EPHB1, ARRB1, RGCC, BCAT2, PLG, CAMK2A, FERD3L, TPO, DNAJC27, IFIT5, PIK3CD, SECTM1, CHRNA9, CLVS2
Column: pone.0200003.s006.txt--Unnamed_733

Genes (201): TOPORS, KMT2A, PPARG, LIPG, S100A16, MIEF2, NTF4, PFKFB1, VTI1B, GNL3, E2F8, H3C2, TNFSF4, RAX, HDAC7, PRPF8, U2AF2, USP16, TFAP2A, ADAM10, ORAI3, NFKB1, TDRD1, ZFPM1, SNF8, PPP2R3A, ADCY4, JCHAIN, HTR2A, CALM1, KDELR3, ABCA4, CHMP4C, CHD7, ATOH1, PUM2, GRIK2, WDR35, SPTBN4, SMG6, WFDC3, CAV3, NPTN, CCL8, SHH, NR1D1, TMEM184A, GYG2, SPTBN1, GNAI1, RGS12, DGKI, PPY, GRM5, HELT, SLC26A4, TPGS1, ZFP57, GRIA1, GABRE, SCFD1, RAB11FIP2, CSF3, NUDT19, MTA1, SLC35A4, PROC, ECT2, IL31RA, DPH6, TRIM2, S100A12, TRIM24, ITPK1, RPL10A, UBE2C, AOC3, USP9Y, SLC66A1, NPRL2, WDPCP, OR8J3, ACVR2B, IL17RC, ACBD3, GTF2H1, RNF34, BARHL1, RNF2, MYH3, STAP1, URAD, DACT1, AGTR1, ZC3H18, HTR3A, ETV2, OR13C2, CLEC6A, FOSL2, MESP1, DEPDC1B, LPIN1, TNFRSF10A, SMURF1, CXCL5, SOCS5, TIPE2, TIPRL, TFAP2E, SLC4A11, DSTYK, XCR1, INS, CDKL4, PROP1, GALNTL6, DSG2, CNGA3, PFN1, IKBKB, C8A, CDH2, KLHL12, HOXC13, PORCN, MBOAT2, GOT2, BAD, USP33, CXCL12, TSPO, ALDH1A3, XRCC5, SOD2, TMEM150A, MYO1F, EDN3, TREM2, FXN, FGA, ALOX15, SON, PAX8, DEFA3, RELN, QRSL1, TNFSF11, CDSN, OR10G2, PPP1R1C, KLF4, WNT5B, NEBL, MRPL22, WNT1, COX10, CAPRIN1, SRF, ATP1A1, NOS1AP, KDM1B, HERC4, GUCY2D, P2RY12, SLC20A2, GLTP, MDM2, ERBB4, TEKT2, ANK2, GATA3, KRTAP5-11, RBMY1J, INSRR, TGFBR1, ZNF263, UBB, KIFC3, MAP4, HDAC1, CCRL2, PSMD10, MCEE, HOXB8, TEC, ATP2A1, NFE2L3, DAXX, SLC7A6OS, MAPK3, CHMP3, FGF20, HNRNPK, RILP, CD80, DZIP1, CLDN4, ATXN10, KLHL28, ATRNL1
Column: pone.0200003.s006.txt--Unnamed_734

Genes (198): PHACTR3, EIF2AK2, WWP1, SIL1, SLC11A2, PLET1, SSR2, PTPDC1, IL21, OR51G2, INSR, ITGA2, WDR43, CRLF1, RPTOR, PHB2, GCN1, MTG2, GRHL1, STIM1, CCL4L2, HSD17B12, RUVBL2, ARHGDIG, BMP7, ONECUT2, ATP2B2, NME4, SYS1, ST6GALNAC5, AKAP5, PPP1R9B, MAPKAPK2, RAB8B, MBD5, KATNB1, BICC1, RRAGB, SLC25A31, NPY, CSF2, PLD4, CXCR2, CD4, OLFM3, EREG, RNASE3, BIRC7, RNF126, UBE4B, CYP46A1, TRO, TRIO, NDUFV2, SOX8, GNG4, CHRNE, KCNIP3, EPB41, SLC38A2, A4GNT, DNAJB6, PRKG1, H2AC12, CSNK1E, NPFFR1, SEZ6, CCT6A, FSHR, PDE4A, GRXCR1, OR51E2, CSRNP2, ZFP36, CDON, EFNA1, FIGNL1, COMT, MAP3K7CL, IKBKB, PPM1F, EIF4A3, VCP, PRSS12, PGF, RIMS1, POU4F3, OR10A4, HPD, OXR1, SLC25A13, CDK6, INTS3, PDK4, VGF, FARP2, CLCN1, GLMN, ALDH1A3, P3H2, UBE2L6, FZD1, SKIC8, EHD3, CALM3, NUP50, ARL14, RNF10, SP8, ATP5MC2, SNUPN, KCNQ1, CSNK2A2, DIS3L2, EXO1, PIK3R1, CD24, CACNA1A, AQP7, CSNK2B, MRPL10, PIK3CD, UBE2V2, EPS15, SLC6A7, DRC1, MAPK3, CAMK1, TUFM, SNAI1, PLD6, CNR2, AASS, EDN3, TBL1XR1, APOA2, TBC1D30, TLR1, TCF15, XPO4, SMO, DLG4, TMPRSS15, EXOSC10, ANXA1, NMRK1, FKBP1A, GHRH, CSRP2, SMPD4, TDRD9, RAB1A, BST2, GRIN2A, STRN3, MMP14, MPDZ, GOLGB1, CNR1, PLPP3, CARM1, PDCD2, RNFT2, GRIN1, CHEK2, MPI, LIN7A, JUP, RGPD3, PPT2, OR52K1, IRS4, TTC21A, KCNA7, PPP2R5D, NKX2-4, MAPK8IP2, DRD2, KLRC4-KLRK1, COQ5, ARHGDIB, U2AF2, AAMP, EPHX2, EYA1, CXCL1, FGF12, PARP16, KRTAP5-8, RPL26L1, ATP2C2, USE1, HSF1, CHN1, S100A12, LMNA, ZNF148, HOXD1
Column: pone.0200003.s006.txt--Unnamed_735

Genes (193): CCL21, FER, COL3A1, EBI3, IL1B, JUNB, SALL2, IL16, HP, WDR12, PEX19, PLCG2, RPA3, DNM2, SEC31B, CHUK, SRGAP3, EDN1, SRC, LPL, DRGX, TRAK2, TMEM132A, RASSF1, LRRC17, ARL2BP, ANKRD1, SBF2, ADM2, FZD5, ADNP, APEX2, GHRL, CARMIL1, CAPN3, COPZ2, MED24, PDCD6, SLF2, CCL1, CSF3R, BCAT1, SSH2, FZD4, CENPF, CNGA4, MYLK3, PPP2R5A, RPS3, CCNL1, PRKCD, INPP5K, WIPI1, MAPRE2, GPRC6A, HBEGF, STS, OR51E2, ATP7A, CACNA1C, IFNA1, MLXIPL, RASGRP3, MMP19, TTR, LEO1, RPE, HAUS5, EYA4, CHID1, BNIP2, AMOT, ACOD1, TRPA1, FLT3LG, STARD8, SLC6A9, PRKCG, UHMK1, SLC7A2, UQCRFS1, SIRT4, DACT2, PAX6, PTAFR, DPM2, DNAI2, AFAP1L2, AXL, SNX32, GNA13, CKMT1A, WNT7A, SNAP25, KLHL42, PTK2B, BUD31, ERC2, SAV1, H2BC15, UGT1A6, GSTM3, KCNK18, RPE65, NEDD1, LIN7B, OPRD1, GUCA2B, RUNX3, DOCK7, SPOPL, NR2F2, NRG1, ADIPOR2, L3MBTL2, NOL6, MTIF3, BST2, ASCL1, KIF13B, PIDD1, BHLHE41, RBCK1, ZNF682, KIR2DL3, PPP2R5D, PPP3CA, SRPK2, YAP1, SVBP, CXCR5, ARHGAP28, OR11H12, CLOCK, RAB34, PARP2, KRAS, PSMA8, DMRTA2, HSPA5, MYOCD, KRT9, SRPX2, KIF21B, SMAD7, UBE2J2, SLC7A7, CHRNA3, SLC16A6, PLSCR1, PLN, HOXD12, LRRC4, NUP58, IGF1R, SUPV3L1, TPSG1, ZNF98, FCER1G, HADHA, IRF6, SMAD2, ABCA7, RHOA, ZMYM2, PANX3, TBK1, GPRIN1, GLI2, OSBPL5, MAB21L2, REST, BEX2, MAPK15, UBE2I, HEY2, NOVA1, NOX1, EYS, CYB5R1, PIGL, ABCD1, RNF175, RNF139, BECN1, TGFB3, RIPK3, STARD3, SPON1, NLGN1, RUNX1, ATP6V1G1, SPATA31C1
Column: pone.0200003.s006.txt--Unnamed_736

Genes (198): PDE4B, NR2C1, HEY1, DIAPH3, UBA52, NUP58, CHMP2B, PRKCD, OR5D18, KCNE1, CRABP2, UBE2B, TFAP2A, HLA-A, ZACN, PLTP, RET, PBX1, LRP2, NR5A2, CCL24, POLR3C, OR4P4, SMAP1, IL17RC, EVC2, SGSM1, NRARP, SNCA, TREX1, MAP3K15, SEC24D, GNG5, CLCNKA, FYCO1, ERCC2, MAT2B, IL19, ADRB2, OR2T8, SAMSN1, TCF4, FOXP3, DYNC2H1, EPO, C8orf44-SGK3, H1-4, IKBKE, BCDIN3D, TP63, TNFRSF14, MEF2A, CCL3, SERPINB4, PRKCI, CFTR, SRCIN1, PXYLP1, COMT, OAS2, CHRNA10, PCDHGA6, TRPC6, PCGF6, RNF126, EEF1A1, UGT1A1, EPHX2, CD164, CHPT1, CAPN10, SORBS1, ARMCX3, PRKAG1, SLC25A26, OMA1, ADSL, SLC52A1, INPP5F, BID, MAGEA2B, BCAT2, FKBP4, TRUB2, NF1, LPAR1, CNGB3, RYR2, NLRC5, RAB7B, CLTRN, BARHL1, VLDLR, CAMK2G, UBTF, GBA1, APOA2, TNFSF10, PLPPR3, RGS9, ABCB9, SMG7, ALG5, SIX3, KNSTRN, CD70, FASTKD4, HLA-DMB, HIF1A, AURKA, FBXW11, RSAD2, GAB1, AKR7L, PF4, FADD, NEIL3, EED, PANX1, CSPG4, WRAP53, TBX15, VCX3B, ECE1, XDH, PRTN3, ANAPC13, TRIAP1, COBL, DHX58, ABL1, LRRC8A, REM2, CSTL1, FPR1, POTEJ, WNK3, CIB1, ERO1A, THBS4, MRPL22, XBP1, DNAJC27, SCX, GRK5, SFRP4, BAD, OR10G7, PIK3CG, PCM1, YIPF1, ARID5B, LIMK2, UBB, IFIT1B, CCL2, ZNRF1, SERPINH1, ADAR, IFT22, TYW1B, PSMB6, HAPLN2, ACTL8, UQCRQ, RGS18, DPM2, SUPT3H, PRPSAP2, TRRAP, SYNPR, INSIG2, OR4N4, PTPRK, PTPN22, HSPA2, ING2, NRG1, P2RY12, SPCS2, PSMB4, IL2, SYPL1, LRRC8D, TMIE, SCN1A, AP2A1, SLC25A52, LRRK1, CHD4, IQGAP1, DGKE, SYVN1, SRP72, RIMS4, OR10Z1, CYP4A11, TACR1
Column: pone.0200003.s006.txt--Unnamed_737

Genes (198): ATP1A1, JAG1, ADGRD1, PLCB1, GSN, HCN1, RAB22A, SYCP3, ADCY10, ZNF277, PITX1, CKMT2, DPYSL4, SCOC, GPR143, TSG101, STXBP3, SERPINE2, SPEN, MEIS1, NEK3, USH1C, SENP3, CNTNAP2, AMBRA1, SNAPIN, SLC9A8, PLCL2, RET, REEP4, PRKCQ, SEMA4F, CPT1A, NUP188, NF2, MKRN3, ALDH3A2, RNF13, MAEL, DCTN2, SLC16A4, TAF9, TAOK2, AKAP10, NUSAP1, COBL, GLP2R, ABCD1, ACIN1, DRD1, GCHFR, ALYREF, PDPR, RPL36, CPNE3, ERP29, LIMK1, PRKCH, ULBP2, DTNA, LPAR1, MCL1, CIP2A, OR4C45, QKI, H1-6, EIF3G, ATP1B3, GNG2, RC3H2, GPR15LG, ATP7B, RGS12, IFNA7, YWHAB, FCGR3A, VPS9D1, HSP90B1, TNFSF10, FGFR2, SYT1, HCRT, RPE, CNOT6, NPR2, PDIA6, IL2, APOA4, PITX2, ABL1, PSMD6, NT5E, PPP1R1A, TPRN, CX3CL1, XCL2, TLX1, GLG1, RAD51C, PAX7, SLC5A4, TLR9, CSF3, DACT3, PSME1, SMAD6, INPP5F, SCX, EDN1, HDLBP, PGAP2, PI3, CRMP1, HSPA14, MUC16, OR4C15, PRKAR2B, HAUS2, ZMYND10, PDE4D, HCK, ZDHHC22, ITSN1, KCNJ9, SYT11, RGCC, SSTR2, IMMP1L, PTHLH, PPP2R5C, RTN3, TBC1D3C, CTSH, APOC3, MACF1, MCEE, MRPL21, ADCY3, IPPK, SLC34A1, STYK1, SMAD3, PSEN2, ATP6V0A2, PCSK9, UHMK1, ADARB2, AMIGO1, FGB, DAPK2, LRRK1, LDLRAD4, PPP3CA, TP53, CEMIP, ASXL1, TUBB2B, MAP3K7, ZEB1, RBBP6, CRYBB2, SHROOM2, SLC31A1, GHR, S100A10, GDF6, CCL2, WNT8A, ADRA2B, CNOT12, SPDL1, PPP1R13L, RAB8A, PKM, MSTN, HLA-DOA, SNUPN, CDH13, BAK1, TXNDC11, LYN, RELA, SPDEF, YEATS2, RASL10A, APC, DKK4, CLCC1, MED14, PSMD4, CARD11, CREB3L4, CRYGB, ZNF703, SGPL1, HERC4, NIPSNAP2, PLA2G3
Column: pone.0200003.s006.txt--Unnamed_738

Paper: PMC6049916 (part 120 of 145)
